Paper: PMC6194664
Gene lists read by software from the paper's tables and supplementary files (Rummagene). Names were converted to human gene symbols, whatever the organism studied; row order is not kept.

Column: 12885_2018_Article_4940.nxml--Unnamed_0
Caption: blinded to the identity of the samples. We observed in tumors a median of **2**  Correlation of biomarkersBRAFMSI-HOPNSASH1MACC1CD3CD8
Genes (5): SASH1 BRAF CD8A SPP1 MACC1
